Paper: PMC7567928
Gene lists read by software from the paper's tables and supplementary files (Rummagene). Names were converted to human gene symbols, whatever the organism studied; row order is not kept.

Column: mmc1.docx-0-Gene
Caption: Supplementary_Tables_Kazantseva
Genes (5): AVPR1A, AVPR1B, HTR2A, OXTR, SLC6A4
